Paper: PMC10940772
Gene lists read by software from the paper's tables and supplementary files (Rummagene). Names were converted to human gene symbols, whatever the organism studied; row order is not kept.

Column: jmb-34-2-306.nxml-Table_1-Target
Genes (7): CCL5 CCL4 CXCL8 CCL3 MT-CO2 CCL2 IL6
